Paper: PMC4186282
Gene lists read by software from the paper's tables and supplementary files (Rummagene). Names were converted to human gene symbols, whatever the organism studied; row order is not kept.

Column: fphys-05-00381.nxml--HGNC
Caption: the pore region and in the C-terminal bound calmodulin Ca2+ sensing domain, the small-conductance (SKCa**1**)  Nomenclature of the calcium-activated potassium channels and their described participation in IR injuryKCNMA1KCNN1KCNN2KCNN3KCNN4
Genes (5): KCNMA1, KCNN1, KCNN2, KCNN3, KCNN4
